Paper: PMC8959488
Gene lists read by software from the paper's tables and supplementary files (Rummagene). Names were converted to human gene symbols, whatever the organism studied; row order is not kept.

Column: Data_Sheet_1.docx-4-Mapped_gene_s
Caption: method would be used. The difference among these three methods would be explained in **Supplementary Table 1**  Click here for additional data file
Genes (80): ADGRL4, ALOX15, ANAPC1, ANKRD33B, APBB1IP, ARHGAP45, ASB2, ATM, ATXN2, AUH, BACH2, BCL2, C17orf58, CARD11, CCL24, CD200, CDK6, CLC, CLEC16A, CNR2, D2HGDH, E2F2, ELMO1, ENSA, FOSL1, GGT5, GLB1, GRB10, HABP2, HBS1L, HHEX, HIVEP3, IFITM2, IFITM3, IKZF1, IKZF2, IL18R1, IL4R, IL5RA, INPP5D, IRF5, JAK1, JAK2, KDM6B, KLF3, LIMK2, LPAR1, MARK4, NDFIP1, NFATC2, NFKB1, OVOL1, PAK2, PELP1, PLA2G15, PLB1, PPARG, PRSS33, PTPRC, RAD50, RAD51C, RERE, RIN3, RUNX1, S1PR1, S1PR4, SHARPIN, SIK3, SPRED2, STAT6, STXBP6, SYMPK, TBX6, TNFRSF11B, UBAC2, WDR36, WNK1, ZFPM1, ZNF398, ZNF652
